Gene lists read by software from the paper's tables and supplementary files (Rummagene). Names were converted to human gene symbols, whatever the organism studied; row order is not kept.

Genes (211): ABCD3 ABHD2 ABTB2 ADCY1 ADCY9 ADHFE1 ADORA1 AMMECR1 ANKRD46 ANXA9 ARL3 ASB13 ATP2A2 B3GALNT1 BACE1 BAG1 BCL11B BHLHE41 BLVRB CA12 CA2 CALCR CAND1 CARD10 CBFA2T3 CCDC88C CCN1 CCN5 CCND1 CCNE1 CCNL1 CDC42EP1 CELSR2 CHD9 CHPT1 CHSY1 CISH CLASP2 CRKL CSE1L CTSD CYP1B1 DDX47 DHCR7 DHRS2 DHRS3 DKC1 DNAJA1 DNAJB9 DNAJC2 DNMBP DTL DYNLT3 ECE1 EDRF1 EEIG1 EFHD2 EGR3 EIF2S2 ELF1 EN2 ENDOD1 ETF1 EXOSC2 FADS1 FHL2 FKBP4 FLNB FOS FOXC1 FOXK2 FUT4 FZD7 GAB2 GADD45B GEM GINS2 GLA GNL2 HEG1 HEY2 HK2 HLA-DRB1 HSPA4 HSPB8 IGFBP4 IL6ST INPP5A IPPK JARID2 KCNF1 KDM4B KLF4 KRT13 LARP4 LRIG1 LRRFIP2 MAP4K3 MAP6D1 MAT2A MED13L MICAL2 MINDY1 MREG MSMB MYB MYBL1 MYC MYOF NAT10 NBN NCOR2 NHERF1 NIP7 NMD3 NOC3L NOL11 NRIP1 NUFIP1 NXT1 OGFOD1 OLFML3 OPN3 OSGIN1 OSTF1 PAPSS2 PEX11A PGR PIP4K2A PITX1 PLOD2 PMM2 PNO1 PODXL PPAN PPFIA4 PPIF PPRC1 PRKAG2 PRSS23 PTGES PTRH2 RAB11FIP1 RAB31 RAPGEFL1 RASGRP1 RCL1 RETREG1 RFC3 RGS10 RHOBTB1 RHOBTB3 RHOD RIOX2 RPL37A RRP12 SBNO2 SEC14L2 SEC62 SEMA3G SERBP1 SERPINB9 SH3BP5 SHB SIAH2 SIDT2 SLC16A6 SLC19A2 SLC22A4 SLC22A5 SLC25A24 SLC25A32 SLC25A36 SLC27A2 SLC2A1 SLC30A1 SLC6A6 SLC7A5 SLC7A6 SMOX SNAPC1 SOX3 SP3 SPINK4 STC2 STK17A SUB1 SVIL TBC1D30 TBKBP1 TFAM TFF1 TFF2 TFRC TGFA THOC5 TIAM1 TIMM9 TIPIN TMEM267 TNS1 UGCG UMPS UNC119 UTP3 VEGFA WFS1 WWC1 ZNF146 ZNF267 ZPR1
Column: supp_gkt586_nar-01035-m-2013-File008.docx-0-Estrogen_Induced_Genes
Caption: Supplementary Data

Genes (142): ACAA2 ADGRG6 ALDH3B2 ARNT2 ATP2A3 ATP2B1 ATP2C2 ATP9A ATXN1 B4GALT1 BAMBI BCAR3 BMP4 BTG1 BTG2 CD55 CDH3 CDKN2D CERK CLDN4 CLDN9 CREB3L1 DDIT4 DEGS1 DOK4 DUSP4 EDN1 EFNA1 EGLN3 ELF3 ENC1 EPHB3 FA2H FAM110B FFAR2 FKBP8 GALNT10 GAS2L1 GRB14 GTF2IRD1 HEXIM1 HOXB7 ID1 ID3 IFI27 IGFBP5 IL1R1 ITGB6 ITPKB KCNG1 KIAA0513 KITLG KLF5 KLF6 KRT7 LCAT MARCKS MAZ MB MEAK7 MEX3D MISP MKNK2 NACC2 NAMPT NCOA3 NRBP1 NUAK1 NUAK2 ORAI3 OSBPL10 OSR2 PACSIN2 PACSIN3 PAWR PDLIM5 PIK3C2B PIK3R3 PLEKHF1 PLEKHF2 PMEPA1 PPL PPM1H PPP1R13L PRSS8 PTCH1 PXN RAB20 RAB35 RARG RBL2 RBMS1 RMND1 RMND5B RND3 RNF43 RWDD2A RXRA SEMA4C SERPINB1 SGMS1 SH3BP4 SIDT1 SIK1 SLC2A10 SLC2A6 SOCS2 SOX13 SP2 SPATA20 SPDEF SPRED2 SRCAP SREBF1 SSH3 STK38L SUOX SUSD6 SYNGR3 SYTL2 TBX3 TCAF1 TCF7L2 TEAD3 TFAP2A THBS1 TIMP3 TLE1 TMEM135 TNFRSF21 TRAF4 TRAFD1 TRAM2 TRIB1 TRPS1 TSC22D3 TTC9 VGLL4 VTCN1 ZDHHC7 ZHX2 ZNF821
Column: supp_gkt586_nar-01035-m-2013-File008.docx-0-Estrogen_Repressed_genes_1
Caption: Supplementary Data

Paper: PMC3783169
